Gene lists read by software from the paper's tables and supplementary files (Rummagene). Names were converted to human gene symbols, whatever the organism studied; row order is not kept.

Genes (8): ENO2, GLS, HK2, IDH2, PDK1, PDK3, PFKFB4, SLC2A3
Column: pcbi.1009234.s004.docx-0-Gene_ID
Caption: Submitted filename: Response to reviewers.docx  Click here for additional data file

Paper: PMC8336858
